Paper: PMC11576721
Source: Rummagene, which extracts columns of genes from supplementary tables. Genes are given as human symbols even where the study used another organism, and not in the table's order.

Column: 18_2024_5510_MOESM4_ESM.docx-0-Name
Genes (19): PDHA1 C1QTNF6 NES PAX6 HAND1 SOX1 TMEM169 LDHB OTX2 NANOG SOX17 SOX2 RUSC2 PLK3 POU5F1 GAPDH PCDH9 TBXT LDHA
